Paper: PMC10680658 (part 1 of 4)
Source: Rummagene, which extracts columns of genes from supplementary tables. Genes are given as human symbols even where the study used another organism, and not in the table's order.

Column: media-2.xlsx-JC19_XRNAX_raw-Gene
Genes (2094): A2ML1 AAAS AARS2 AASS AATF ABCA2 ABCB1 ABCB4 ABCB7 ABCC1 ABCC10 ABCC4 ABCC5 ABCD1 ABCD3 ABCF1 ABHD10 ACAA2 ACACB ACAD9 ACADM ACAT1 ACBD3 ACIN1 ACLY ACO2 ACOT2 ACOX1 ACP2 ACSL3 ACTA1 ACTBL2 ACTL6A ACTN1 ACTN4 ACTR1B ACVR2A ACVR2B ADAM10 ADAM17 ADAR ADCY3 ADCY6 ADCY9 ADGRL2 ADGRL3 ADPGK ADSL AFDN AFF4 AFG3L2 AGK AGPS AHCTF1 AHCY AHNAK AHSG AIFM1 AKAP1 AKAP12 AKAP17A AKAP8 AKAP8L ALB ALCAM ALDH18A1 ALDH1B1 ALDH1L2 ALDH2 ALDH3A2 ALDH5A1 ALDH7A1 ALDOA ALG1 ALG5 ALOX12B ALPL AMOT ANO6 ANP32B ANP32E ANXA1 ANXA11 ANXA2 ANXA5 ANXA6 ANXA7 AP1B1 AP2A1 AP2A2 AP2M1 AP2S1 AP3B1 APC APEX1 API5 APLP2 APMAP APOA1 APOB APOD APP AQR ARCN1 ARF3 ARF6 ARG1 ARG2 ARGLU1 ARHGEF39 ARID4B ARL6IP4 ARL6IP5 ARL8A ASAH1 ASNS ASPH ASS1 ATAD1 ATAD2 ATAD2B ATAD3A ATAD3C ATF6 ATG9A ATP11C ATP13A1 ATP13A3 ATP1A2 ATP1A3 ATP1B1 ATP1B2 ATP1B3 ATP2A2 ATP2B1 ATP2C1 ATP5F1A ATP5F1B ATP5F1C ATP5IF1 ATP5MF ATP5PO ATP6AP1 ATP6V0A1 ATP6V1A ATP7A ATP8B2 ATRN ATRX AURKB AZGP1 B3GNT2 B4GALT3 B4GALT5 BAZ1A BAZ1B BCAM BCAP31 BCCIP BCHE BCKDHA BCLAF1 BCOR BCS1L BIRC6 BLMH BMPR2 BMS1 BOD1L1 BOP1 BPIFB1 BPTF BRD2 BRD3 BRD4 BRD9 BRI3BP BRIX1 BRPF1 BSG BTF3L4 BTN2A1 BUB3 BUD31 C1QBP C1orf35 C2CD3 C3 C5orf15 CA2 CACNA2D1 CACNA2D2 CACTIN CACYBP CAD CADM1 CADM4 CALM2 CALML3 CALML5 CALR CALU CAND1 CANX CAPN1 CAPN2 CAPRIN1 CAPZA1 CAPZB CARD9 CASP14 CAST CAT CBX2 CBX3 CBX5 CCAR1 CCAR2 CCDC137 CCDC138 CCDC14 CCDC47 CCDC59 CCDC77 CCDC86 CCDC88C CCNL1 CCT2 CCT3 CCT4 CCT5 CCT6A CCT7 CCT8 CD109 CD276 CD46 CD47 CD55 CD58 CD63 CD81 CD82 CD9 CDC40 CDC50A CDC5L CDCA2 CDCA8 CDH2 CDK11A CDK12 CDK5RAP2 CDK9 CDKAL1 CDKN2A CEBPZ CELF1 CELF2 CELSR1 CEMIP2 CENPB CENPE CENPV CEP128 CEP131 CEP152 CEP192 CEP250 CEP350 CEP72 CERS2 CFL1 CHAF1A CHD1 CHD2 CHD4 CHD7 CHD8 CHERP CHID1 CHST11 CHST12 CHST2 CHTF18 CHTOP CIP2A CIRBP CIRSR CISD2 CIT CIZ1 CKAP2 CKAP4 CKAP5 CKB CKMT1A CLASRP CLCN3 CLCN7 CLDND1 CLGN CLIC1 CLK1 CLK2 CLK4 CLN3 CLNS1A CLPB CLPTM1 CLPTM1L CLPX CLTCL1 CLU CNBP CNIH4 CNNM4 CNOT1 CNP CNPY2 CNTN1 CNTNAP1 COIL COL6A1 COLEC12 COLGALT1 COMT COPA COPB1 COPB2 COPG1 COPG2 COPS7B CORO1A CORO1C COX4I1 COX5A CP CPA4 CPD CPM CPNE8 CPOX CPS1 CPSF1 CPSF2 CPSF6 CPSF7 CPT2 CPVL CRNKL1 CRTAP CRYAB CS CSDE1 CSE1L CSNK1E CSNK2A1 CSNK2A2 CSPG5 CSTA CSTF1 CSTF2 CSTF2T CSTF3 CTCF CTNNA1 CTNNB1 CTNNBL1 CTNND1 CTNS CTR9 CTSA CTSC CTSD CUL1 CUL4A CUX1 CWC22 CWC25 CWC27 CWF19L2 CYB5R3 CYC1 CYCS CYFIP1 CYP51A1 DAG1 DAP3 DARS1 DARS2 DAZAP1 DBN1 DBT DCBLD1 DCBLD2 DCD DDB1 DDOST DDR2 DDX1 DDX10 DDX18 DDX19B DDX20 DDX21 DDX23 DDX24 DDX27 DDX31 DDX39A DDX39B DDX3X DDX41 DDX42 DDX46 DDX47 DDX5 DDX50 DDX51 DDX52 DDX54 DDX56 DECR1 DEGS1 DEK DENR DHCR24 DHRS7B DHX15 DHX16 DHX30 DHX36 DHX40 DHX8 DHX9 DIDO1 DIMT1 DIRAS2 DKC1 DLAT DLD DLST DMBT1 DNAJA1 DNAJA2 DNAJA3 DNAJB11 DNAJB6 DNAJC10 DNAJC11 DNAJC13 DNAJC5 DNM1L DNMT1 DNPH1 DNTTIP2 DOCK7 DPM1 DRG1 DROSHA DSC1 DSC3 DSG1 DSG2 DSP DUS1L DYNC1H1 DYNC1LI1 DYNLL1 EBNA1BP2 ECE1 ECH1 ECHS1 ECI1 ECI2 ECM1 EDC4 EED EEF1A1 EEF1A2 EEF1B2 EEF1D EEF1G EEF2 EFNA3 EFNB1 EFTUD2 EGFR EIF1AY EIF2S1 EIF2S2 EIF2S3 EIF3A EIF3C EIF3D EIF3H EIF3J EIF3L EIF4A1 EIF4A3 EIF4B EIF4G1 EIF4H EIF5 EIF5A EIF5B EIF6 ELAC2 ELAVL2 ELL ELMOD2 ELOVL5 EMB EMC1 EMC2 EMD EMG1 ENO1 ENPP1 ENPP4 EP400 EPB41L2 EPHX1 EPPK1 EPRS1 EPX ERAL1 ERBB2 ERGIC1 ERLIN2 ERMP1 ERO1A ERO1B ERP29 ERP44 ESF1 ESYT1 ESYT2 ETFA ETFB EWSR1 EXOSC10 EZH2 F11R FABP5 FAF2 FAHD1 FAM120A FAM133B FAM171A1 FAM234A FAM9A FANCD2 FANCI FAR1 FARSA FASN FASTKD1 FASTKD2 FASTKD4 FBL FCF1 FDFT1 FDXR FEN1 FGA FGB FGFR2 FGFR4 FGG FH FHL1 FIP1L1 FKBP10 FKBP8 FKBP9 FLG FLG2 FLNA FLNB FLOT1 FLRT3 FLVCR1 FMN2 FMR1 FNBP4 FNTA FOXRED2 FTH1 FTSJ3 FUBP1 FUBP3 FUCA2 FUS G3BP1 G3BP2 GALNT1 GALNT2 GANAB GAPDH GAR1 GART GAS1 GATAD2A GBA1 GCN1 GDI2 GDPD3 GEMIN4 GET3 GFM1 GGCT GGCX GGH GGT7 GHITM GLA GLB1 GLDC GLG1 GLMP GLRX3 GLS GLS2 GLUD2 GLYR1 GNA13 GNAI2 GNAI3 GNAQ GNB2 GNL2 GNL3 GNL3L GNPAT GNPTAB GNPTG GNS GOLGA2 GOLGA4 GOLGB1 GOLIM4 GOLM1 GOLM2 GOT1 GOT2 GPATCH1 GPATCH8 GPC1 GPC3 GPC4 GPC6 GPI GPR107 GPR108 GPR180 GPT2 GPX8 GRN GRSF1 GRWD1 GSDMA GSN GSTP1 GTF2F1 GTF2I GTF3C1 GTPBP4 GXYLT1 GYG1 H1-0 H1-10 H1-2 H1-3 H1-4 H2AC6 H2AX H2AZ1 H2BC26 H2BC5 H3-4 H4C1 HACD3 HACL1 HADH HADHA HADHB HAL HARS1 HARS2 HAUS6 HAX1 HBA1 HBB HCCS HCFC1 HDAC2 HDGFL2 HDGFL3 HDHD5 HDLBP HEATR1 HEG1 HERC2 HEXB HIBCH HIGD1A HIRIP3 HK1 HLA-A HLA-C HM13 HMGA1 HMGA2 HMGB2 HMGB3 HMGN1 HMGN2 HMGN3 HMGN4 HMGN5 HNRNPA0 HNRNPA1L2 HNRNPA2B1 HNRNPA3 HNRNPAB HNRNPC HNRNPCL1 HNRNPD HNRNPDL HNRNPF HNRNPH2 HNRNPH3 HNRNPK HNRNPL HNRNPLL HNRNPM HNRNPU HNRNPUL1 HNRNPUL2 HP HP1BP3 HPRT1 HPSE HPX HRNR HS6ST2 HSD17B10 HSD17B11 HSD17B12 HSD17B4 HSDL2 HSP90AA1 HSP90AB1 HSP90B1 HSPA1A HSPA4 HSPA4L HSPA5 HSPA8 HSPA9 HSPB1 HSPD1 HSPE1 HSPH1 HTATSF1 HYOU1 IAH1 IARS1 IARS2 IBA57 IDE IDH1 IDH2 IDH3A IDH3B IDH3G IFNAR1 IFNGR1 IGF1R IGF2BP1 IGF2BP3 IGF2R IGLL5 IGSF3 IK IL10RB IL1RAP IL36G ILF2 ILF3 ILK IMMT IMP3 IMP4 IMPDH2 INA INSR INTS1 INTS3 IPO5 IPO7 IQGAP1 IRS4 ISG20L2 ITFG1 ITGA1 ITGA2 ITGA4 ITGA5 ITGA6 ITGA8 ITGAV ITGB1 ITM2B ITPR2 ITPRID2 IWS1 JAK1 JAM3 JCHAIN JMJD6 JUP KARS1 KAT7 KCTD12 KHSRP KIAA0319L KIAA0753 KIAA1549 KIDINS220 KIF14 KIF20A KIF23 KIF2A KIF2C KIF7 KLC1 KLK5 KLK7 KNOP1 KNTC1 KPLCE KPNA2 KPNB1 KPRP KRR1 KRT1 KRT10 KRT13 KRT14 KRT17 KRT18 KRT19 KRT2 KRT23 KRT24 KRT27 KRT3 KRT31 KRT32 KRT33B KRT35 KRT36 KRT5 KRT6B KRT7 KRT72 KRT75 KRT76 KRT77 KRT78 KRT8 KRT80 KRT81 KRT82 KRT83 KRT84 KRT86 KRT9 KRTAP13-1 KRTAP13-2 KRTAP13-4 KRTAP19-7 KRTAP2-1 KRTAP3-1 KRTAP4-12 KTN1 LACTB2 LAMB1 LAMB2 LAMC1 LAMP1 LAMP2 LAMTOR1 LAMTOR3 LAP3 LARP1 LARP4 LARP7 LARS1 LARS2 LAS1L LBR LCN1 LCP1 LDHA LDHB LDLR LEMD3 LEO1 LETM1 LGALS3 LGALS3BP LGALS7 LGMN LIG3 LIMA1 LIN28B LIPA LMAN1 LMAN2 LMBRD1 LMBRD2 LMF2 LMNA LMNB1 LMNB2 LNPEP LNPK LONP1 LONP2 LPCAT1 LPL LRIG2 LRP1 LRP2 LRPPRC LRRC15 LRRC4B LRRC59 LRRC8A LRRC8C LSG1 LSM4 LTA4H LTF LUC7L LUC7L2 LUC7L3 LY6G6C LYAR LYN LYZ M6PR MACF1 MACROH2A1 MACROH2A2 MAGOH MAIP1 MAK16 MAN2A1 MARCKS MATR3 MAZ MBNL1 MCAM MCCC2 MCM2 MCM3 MCM3AP MCM4 MCM7 MDC1 MDH1 MDH2 MDN1 ME1 ME2 MECP2 MED23 MEIOSIN MERTK MESD MET METAP1 MFAP1 MFAP3 MFSD8 MGA MGAT2 MGAT4B MGAT5 MGME1 MIA3 MICU1 MIER1 MIF MKI67 MLEC MLLT1 MLLT3 MMRN2 MOGS MPDZ MPG MPHOSPH10 MPHOSPH8 MPP2 MPST MPZL1 MRC2 MRM3 MRPL1 MRPL13 MRPL15 MRPL16 MRPL19 MRPL2 MRPL20 MRPL21 MRPL22 MRPL23 MRPL24 MRPL28 MRPL3 MRPL37 MRPL38 MRPL39 MRPL4 MRPL40 MRPL41 MRPL42 MRPL43 MRPL44 MRPL45 MRPL46 MRPL48 MRPL49 MRPL55 MRPL57 MRPL9 MRPS15 MRPS18A MRPS18B MRPS2 MRPS21 MRPS22 MRPS23 MRPS27 MRPS31 MRPS34 MRPS35 MRPS5 MRPS7 MRPS9 MRTO4 MSH2 MSH6 MSI1 MSI2 MTA2 MTCH2 MTDH MTERF4 MTHFD1 MTHFD1L MTHFD2 MTPAP MTPN MTREX MUC5B MUCL1 MYBBP1A MYC MYDGF MYEF2 MYH10 MYH9 MYO1D MYO6 MYORG NACA NAF1 NAGLU NAGPA NAMPT NAP1L1 NARS2 NASP NAT10 NCAM1 NCAPD2 NCBP1 NCBP3 NCCRP1 NCLN NCOA5 NCR3LG1 NCSTN NDC1 NDUFA10 NDUFA8 NDUFA9 NDUFS1 NDUFS2 NDUFS3 NDUFS7 NDUFV1 NECTIN3 NEFL NEFM NEMP1 NFKBIL1 NFS1 NGDN NHP2 NIFK NIN NIP7 NIPBL NIPSNAP1 NIPSNAP2 NIPSNAP3A NISCH NKAP NKAPD1 NKRF NKTR NMD3 NME1 NME2 NNT NOA1 NOC2L NOC3L NOC4L NOL10 NOL11 NOL6 NOL7 NOL8 NOL9 NOLC1 NOM1 NOMO1 NONO NOP14 NOP16 NOP2 NOP53 NOP56 NOP58 NOP9 NOTCH2 NPC1 NPC2 NPM1 NPM3 NPTN NRAS NRP1 NRXN3 NSA2 NSDHL NSF NSRP1 NSUN2 NSUN5 NT5DC2 NUCKS1 NUCLEOLIN NUMA1 NUP107 NUP133 NUP153 NUP155 NUP160 NUP188 NUP205 NUP210 NUP214 NUP43 NUP50 NUP62 NUP85 NUP88 NUP93 NUP98 NVL NXF1 OAT ODF2 OFD1 OGDH OLA1 OPA1 OSBPL11 OSBPL8 OSBPL9 OSTC OSTM1 OXCT1 P2RX4 P3H1 P4HA1 P4HB PA2G4 PABPC4 PABPN1 PACC1 PAF1 PAFAH1B2 PAICS PALS1 PARK7 PARP1 PARP2 PATJ PBRM1 PC PCBP1 PCBP2 PCBP3 PCDH7 PCK2 PCM1 PCNA PCNT PCYOX1 PCYOX1L PDCD11 PDCD4 PDCD6IP PDE12 PDHA1 PDHB PDIA3 PDIA4 PDIA6 PDS5A PDS5B PEBP1 PES1 PEX3 PFKM PFN1 PGAM1 PGAM5 PGK1 PGM2 PGRMC1 PGRMC2 PHB1 PHB2 PHC2 PHF14 PHF3 PHF6 PHGDH PHIP PHRF1 PI4K2A PI4KA PIGK PIGR PIP PIP4P1 PITRM1 PKM PKN2 PKP1 PLBD1 PLD3 PLEC PLOD1 PLOD2 PLOD3 PLRG1 PLS3 PLTP PLXNA3 PLXNB2 PMPCA PMPCB PNISR PNN PNO1 PNP PNPT1 PODXL PODXL2 POF1B POFUT1 POGLUT1 POGLUT3 POGZ POLDIP2 POLDIP3 POLE3 POLR1A POLR1B POLR2B POLRMT POM121 POMK PON2 POP1 POTEI PPA2 PPAN PPIA PPIB PPIE PPIF PPIG PPIL4 PPL PPM1G PPP1CC PPP1R10 PPP1R12A PPP2CA PPP2R1A PPP2R2A PPT1 PPT2 PRCP PRDX1 PRDX2 PRDX3 PRDX4 PRDX5 PRDX6 PRG2 PRG3 PRKAR2A PRKCSH PRKDC PRKG1 PRMT1 PRNP PROCR PRORP PRP4K PRPF19 PRPF31 PRPF38A PRPF38B PRPF4 PRPF40A PRPF6 PRPF8 PRPS1 PRRC2C PRSS36 PSAP PSAT1 PSIP1 PSMA1 PSMA4 PSMA6 PSMA7 PSMB1 PSMC1 PSMC2 PSMC4 PSMC5 PSMD3 PSPC1 PTBP1 PTBP2 PTBP3 PTCD1 PTCD3 PTDSS1 PTGES3 PTGFRN PTK7 PTMA PTPN1 PTPRA PTPRF PTPRG PTPRJ PTRH2 PTTG1IP PUF60 PUM1 PUM2 PUM3 PUS1 PVR PWP2 PXDN PYCR1 PYCR2 PYGL PZP QKI QSOX2 QTRT1 RAB10 RAB11B RAB13 RAB14 RAB1A RAB1B RAB21 RAB2A RAB35 RAB5A RAB5B RAB5C RAB7A RAB8A RAB8B RACGAP1 RACK1 RAE1 RALA RALY RAN RANBP1 RANBP2 RANGAP1 RAP1A RAP2B RAP2C RARS1 RAVER2 RBBP6 RBBP7 RBFOX2 RBM10 RBM12 RBM12B RBM14 RBM15 RBM15B RBM17 RBM19 RBM20 RBM22 RBM25 RBM26 RBM27 RBM28 RBM3 RBM34 RBM39 RBM45 RBM47 RBM4B RBM5 RBM6 RBM8A RBMX RBMX2 RBMXL1 RCC1 RCC2 RCL1 RCN1 RCN2 RDH11 RDX RECQL REXO4 RFC1 RFC3 RHOC RHOT1 RIF1 RIPOR3 RMND1 RNASE3 RNASE7 RNASET2 RNF128 RNF13 RNF150 RNF167 RNF2 RNPC3 RNPS1 RO60 RP9 RPA1 RPF1 RPF2 RPL10 RPL10A RPL11 RPL12 RPL13 RPL13A RPL14 RPL15 RPL17 RPL18 RPL18A RPL19 RPL21 RPL22 RPL22L1 RPL23 RPL23A RPL24 RPL26 RPL27 RPL27A RPL28 RPL29 RPL3 RPL30 RPL31 RPL32 RPL34 RPL35 RPL35A RPL36 RPL36AL RPL37 RPL37A RPL38 RPL39 RPL4 RPL5 RPL6 RPL7 RPL7A RPL8 RPL9 RPLP0 RPN1 RPN2 RPP30 RPS11 RPS13 RPS14 RPS15 RPS15A RPS16 RPS17 RPS18 RPS19 RPS19BP1 RPS2 RPS20 RPS23 RPS24 RPS25 RPS26 RPS27 RPS27A RPS27L RPS28 RPS3 RPS3A RPS4Y2 RPS5 RPS6 RPS7 RPS8 RPS9 RPSA RRBP1 RRP1 RRP12 RRP15 RRP1B RRP36 RRP7A RRP8 RRP9 RRS1 RSF1 RSL1D1 RSRC1 RSRC2 RTCB RTF1 RTN4 RUVBL1 RUVBL2 S100A10 S100A11 S100A14 S100A16 S100A7 S100A8 S100A9 SACM1L SAFB2 SAMHD1 SAMM50 SARS2 SART1 SBSN SCAF1 SCAF11 SCAF8 SCAMP2 SCAMP3 SCAMP4 SCARB1 SCARB2 SCD SCFD1 SCO2 SCRIB SDAD1 SDC1 SDC2 SDC4 SDCBP SDHA SDHB SDK1 SDK2 SDR9C7 SEC11A SEC23B SEC61A1 SEC61B SEC62 SEC63 SEH1L SEL1L SEMG1 SEMG2 SENP3 SERBP1 SERINC1 SERPINA1 SERPINA12 SERPINB12 SERPINB2 SERPINB3 SERPINB7 SERPINC1 SERPINH1 SETD1A SETD2 SETSIP SEZ6L2 SF1 SF3A1 SF3A2 SF3A3 SF3B1 SF3B2 SF3B3 SF3B4 SF3B6 SFPQ SFSWAP SFXN1 SGPL1 SHMT2 SIDT2 SIRAL1 SLC11A2 SLC12A2 SLC12A4 SLC12A5 SLC12A6 SLC12A9 SLC15A4 SLC16A1 SLC17A5 SLC19A1 SLC19A2 SLC1A1 SLC1A3 SLC1A4 SLC1A5 SLC20A1 SLC22A23 SLC22A5 SLC23A2 SLC25A1 SLC25A10 SLC25A11 SLC25A13 SLC25A3 SLC25A4 SLC25A6 SLC26A2 SLC26A6 SLC27A4 SLC29A1 SLC29A2 SLC2A1 SLC2A13 SLC30A1 SLC31A1 SLC35A5 SLC36A1 SLC38A1 SLC38A12 SLC38A2 SLC38A9 SLC39A10 SLC39A14 SLC39A6 SLC39A7 SLC39A8 SLC3A2 SLC43A2 SLC44A1 SLC44A2 SLC4A2 SLC4A4 SLC4A7 SLC5A3 SLC5A6 SLC60A2 SLC6A15 SLC6A6 SLC6A8 SLC6A9 SLC75A1 SLC7A1 SLC7A11 SLC7A2 SLC7A5 SLC7A6 SLC8A1 SLC9A1 SLC9A6 SLC9A8 SLIRP SLIT2 SLITRK5 SLPI SLTM SMARCA1 SMARCA2 SMARCA4 SMARCA5 SMARCC2 SMC1A SMC2 SMC3 SMC4 SMCHD1 SMPD4 SMPDL3B SMU1 SND1 SNRNP200 SNRNP27 SNRNP40 SNRNP70 SNRPA SNRPC SNRPD1 SNRPD2 SNRPD3 SNRPE SNRPF SNRPG SNRPN SNU13 SNW1 SNX27 SOD1 SOD2 SON SORL1 SORT1 SP100 SPCS2 SPCS3 SPEN SPHK2 SPINK5 SPOUT1 SPPL2A SPRR1B SPRR2D SPTAN1 SPTBN1 SPTBN2 SPTLC1 SPTLC2 SQLE SQSTM1 SRBD1 SRC SRCAP SREK1 SREK1IP1 SRFBP1 SRP14 SRP54 SRP68 SRP72 SRP9 SRPK3 SRPRA SRPRB SRRM1 SRRM2 SRRT SRSF1 SRSF10 SRSF11 SRSF12 SRSF2 SRSF3 SRSF4 SRSF5 SRSF6 SRSF7 SRSF8 SRSF9 SSB SSBP1 SSR1 SSR3 SSR4 SSRP1 SSX2IP STAB1 STAG1 STAU1 STEAP3 STK11IP STOML2 STRAP STRBP STT3A STT3B STX12 STXBP3 STXBP4 SUB1 SUCLA2 SUCLG1 SUCLG2 SUCO SUGP1 SUGP2 SUMO1 SUMO2 SUN1 SUN2 SUPT16H SUPT5H SUPT6H SUPV3L1 SURF4 SUSD5 SV2A SYMPK SYNCRIP SYNE2 SYPL1 SYVN1 TAF15 TARDBP TARS2 TASOR TBC1D19 TBC1D31 TBCA TBL2 TBL3 TCERG1 TCOF1 TCP1 TCTN2 TCTN3 TECR TEFM TELO2 TEX10 TEX264 TF TFAM TFB2M TFRC TGFBR3 TGM1 TGM3 TGM5 TGOLN2 THOC2 THRAP3 TIA1 TIAL1 TIMM44 TIMM50 TJP1 TKT TLN1 TM2D1 TM2D2 TM2D3 TM7SF3 TM9SF2 TM9SF3 TMED10 TMED2 TMED7 TMED9 TMEM106B TMEM106C TMEM121 TMEM121B TMEM131 TMEM178B TMEM179B TMEM192 TMEM214 TMEM219 TMEM237 TMEM248 TMEM259 TMEM33 TMEM43 TMEM87A TMPO TMX1 TMX2 TMX3 TMX4 TNPO1 TNRC18 TOM1 TOMM40 TOMM70 TOP1 TOP2A TOP2B TOPORS TOR1AIP1 TP53 TPBG TPI1 TPM2 TPP1 TPR TPST1 TPST2 TPT1 TRA2A TRA2B TRAP1 TRIM28 TRIP12 TRIP6 TRMT10C TRMT1L TRRAP TSFM TSLIG3A TSPAN13 TSPAN3 TSPAN6 TSPAN7 TST TTC14 TTC17 TTLL12 TTYH3 TUBA1A TUBB1 TUBB2A TUBB4A TUBB6 TXK TXN TXNDC15 TXNDC5 TXNRD2 U2AF1 U2AF2 U2SURP UBA1 UBA2 UBE2M UBR4 UBTF UBXN1 UCHL1 UCK2 UFL1 UHRF1 UNC5C UPF1 UPF3B UQCC1 UQCRC1 UQCRC2 UQCRFS1 URB1 URB2 USO1 USP39 USP42 USP9Y UTP11 UTP14A UTP15 UTP18 UTP20 UTP3 UTP4 UTRN VAMP3 VAMP7 VAPA VAPB VARS1 VAT1 VCAN VCL VCP VDAC1 VDAC2 VDAC3 VIM VIRMA VLDLR VMP1 VPS35 VRK1 VSIG8 VTN WBP11 WDR12 WDR18 WDR3 WDR33 WDR36 WDR43 WDR46 WDR74 WDR75 WNT5A XAB2 XPC XPO1 XPO5 XRCC5 XRCC6 XRN2 YARS1 YARS2 YBX1 YBX3 YIPF1 YLPM1 YME1L1 YOD1 YTHDC1 YWHAB YWHAE YWHAG YWHAQ YWHAZ YY1 ZC3H11A ZC3H13 ZC3H14 ZC3H15 ZC3H18 ZC3H8 ZC3HAV1 ZCCHC10 ZCCHC17 ZFR ZG16B ZMAT2 ZMPSTE24 ZMYM1 ZMYM3 ZMYM4 ZMYND8 ZNF106 ZNF207 ZNF24 ZNF280C ZNF318 ZNF326 ZNF638 ZNF740 ZRANB2 ZRSR2

Column: media-2.xlsx-JC19_XRNAX_raw-Mapped_Genes
Genes (76): A2M ACACA ACOT1 ACTR1A AP2B1 ARF1 ARL8B ATP1A1 CAPZA2 CDK11B CLTC CSNK1D CUX2 DDX17 DDX19A DDX39A DDX3Y EIF1AX EIF3CL EIF5AL1 FGFR3 FUS GATAD2B GLUD1 H2AZ2 HBD HBZ HMGB1 HNRNPA1 HNRNPH1 HNRNPR HPR HRAS HSP90AA1 KIFC1 KRT19 KRT33A KRT6C KRT81 LOC102724594 MAGOHB MCM2 MYH10 OSBPL10 PDHA2 PLB1 PLXNA1 PPA1 PPP2CB PRPS2 PUM2 RAB11A RAB1A RAP1B RBBP4 RBFOX1 RBM4 RBMXL1 RHOA RPL26L1 S100A7A SAFB SCG3 SEC23A SET SLC12A7 SLC25A5 SMARCC1 SNRPB SPRR1A TF TUBA3E TUBB4A USP9X VAMP2 VEZF1

Column: media-2.xlsx-JC19_XRNAX_process-gene
Genes (738): AATF ABCC1 ABCC4 ABCF1 ACIN1 ACO2 ACTA1 ACTB ACTN4 ADAM10 ADAM17 ADAR AHCTF1 AIFM1 AKAP17A AKAP8 AKAP8L ALB ALCAM ALDH18A1 ALDOA AMOT AMOTL1 ANP32A ANP32B ANXA1 ANXA2 AP1B1 APLP2 ARG1 ARGLU1 ASPH ATAD2 ATAD2B ATAD3B ATAD3C ATP1A1 ATP1A2 ATP1B1 ATP1B3 ATP2A1 ATP2A2 ATP5F1A ATP5F1B ATP5F1C ATP5PO ATP6AP1 ATRX AZGP1 BAZ1A BAZ1B BCLAF1 BLMH BMS1 BOP1 BPTF BRD2 BRD3 BRIX1 BRPF1 BSG C1QBP C1orf35 CACNA2D1 CADM1 CALR CALU CANX CASP14 CAT CBX2 CBX5 CCAR1 CCAR2 CCT2 CCT3 CCT4 CCT5 CCT7 CCT8 CD47 CD63 CDC50A CDH2 CDK5RAP2 CEBPZ CELF1 CENPB CENPE CEP128 CEP131 CEP350 CFL1 CHAF1A CHD1 CHD2 CHD3 CHD4 CHD5 CHD7 CHERP CIRBP CIT CKAP4 CKAP5 CKB CLPTM1 CLTC CLTCL1 CNBP CNOT1 COIL CPD CS CSDE1 CSTA CSTF2 CTR9 CTSD CWC22 CWC25 CYB5R3 DAG1 DARS2 DAZAP1 DCD DDOST DDX10 DDX17 DDX18 DDX20 DDX21 DDX23 DDX24 DDX27 DDX39B DDX3X DDX46 DDX5 DDX50 DDX52 DDX54 DDX56 DEK DHX15 DHX30 DHX9 DKC1 DLD DNMT1 DNTTIP2 DOCK7 DROSHA DSC1 DSC3 DSG1 DSG2 DSP DYNC1H1 EBNA1BP2 ECM1 EDC4 EEF1A1 EEF1A2 EEF1G EEF2 EFTUD2 EIF3A EIF3C EIF4A1 EIF4A3 EIF4B EIF4G1 EIF5A EIF5B ELAVL1 EMD ENO1 ENPP1 EPB41L2 EPRS1 ERP44 ESF1 ETFA EWSR1 EXOSC10 FABP5 FASN FBL FIP1L1 FKBP10 FLG FLG2 FLNA FLNB FTSJ3 FUBP1 FUBP3 FUS GANAB GAPDH GBA1 GCN1 GFM1 GGCT GGCX GLA GLG1 GNB2 GNL2 GNL3 GNS GOLGB1 GOLIM4 GOT2 GPC3 GPC4 GPC6 GRSF1 GTF2I GTPBP4 H1-3 H2AC6 H2BC5 H3-4 H4C1 HACD3 HADHA HADHB HDAC1 HDAC2 HDGFL2 HEATR1 HERC2 HMGB1 HMGB2 HMGB3 HMGN1 HMGN3 HMGN5 HNRNPA0 HNRNPA1 HNRNPA1L2 HNRNPA2B1 HNRNPA3 HNRNPAB HNRNPC HNRNPD HNRNPDL HNRNPF HNRNPH1 HNRNPH2 HNRNPH3 HNRNPK HNRNPL HNRNPLL HNRNPM HNRNPR HNRNPU HNRNPUL1 HNRNPUL2 HP1BP3 HRNR HSP90AA1 HSP90AB1 HSP90B1 HSPA1A HSPA2 HSPA5 HSPA8 HSPA9 HSPB1 HSPD1 HTATSF1 HYOU1 IDH3A IGF1R IGF2BP1 IGF2R ILF2 ILF3 INTS1 IPO5 IRS4 ITGB1 ITPRID2 IWS1 JUP KAT7 KHDRBS1 KHSRP KIF14 KIF23 KIF7 KNOP1 KPLCE KPNA2 KPNB1 KPRP KRT1 KRT10 KRT13 KRT14 KRT16 KRT17 KRT19 KRT2 KRT20 KRT3 KRT31 KRT32 KRT5 KRT6B KRT7 KRT71 KRT77 KRT78 KRT79 KRT8 KRT80 KRT86 KRT9 LAMB1 LAMC1 LAMP1 LAS1L LBR LDHA LDHB LEO1 LGALS7 LMNA LMNB1 LMNB2 LNPEP LRP1 LRPPRC LRRC59 LUC7L LUC7L2 LUC7L3 LYAR M6PR MACF1 MACROH2A1 MAK16 MATR3 MCM3AP MDH2 MDN1 MFAP1 MIA3 MKI67 MPHOSPH10 MPHOSPH8 MRPL44 MRPS5 MTDH MTERF4 MTHFD1L MYBBP1A MYH10 MYH9 NAT10 NCAM1 NCBP3 NCOA5 NCSTN NEFL NEFM NIFK NIN NIPBL NKRF NKTR NOC2L NOC3L NOL11 NOL6 NOL8 NOLC1 NOM1 NOMO1 NONO NOP14 NOP2 NOP56 NOP58 NOP9 NPC1 NPM1 NPTN NSA2 NSUN5 NT5DC2 NUCLEOLIN NUMA1 NUP107 NUP133 NUP153 NUP155 NUP160 NUP188 NUP205 NUP210 NUP214 NUP93 NUP98 OAT ODF2 OFD1 P4HB PABPC1 PABPC4 PAF1 PARP1 PCBP1 PCBP2 PCM1 PCNT PDCD11 PDHB PDIA3 PDIA4 PDIA6 PDS5B PES1 PFN1 PHB1 PHB2 PHF14 PHF3 PHF6 PHGDH PHIP PHRF1 PKM PKP1 PLD3 PLEC PLOD2 PNN PODXL2 POF1B POLDIP3 POLR2B POLRMT POM121 POTEI PPAN PPIA PPIB PPIG PPIL4 PPP1R10 PPP1R12A PRDX1 PRDX2 PRDX3 PRDX4 PRKCSH PRKDC PRP4K PRPF19 PRPF38A PRPF38B PRPF40A PRPF8 PRPH PRRC2C PSIP1 PSPC1 PTBP1 PTGFRN PTK7 PTPRG PUF60 PUM1 PUM3 PVR PWP2 QSOX2 RAB5C RAB7A RACGAP1 RALY RAN RANBP2 RANGAP1 RBBP6 RBM10 RBM12 RBM12B RBM14 RBM15 RBM15B RBM19 RBM22 RBM25 RBM26 RBM28 RBM3 RBM34 RBM39 RBM4 RBM4B RBM5 RBM6 RBMX RBMX2 RFC1 RGPD2 RGPD8 RIF1 RNPS1 RPA1 RPL10 RPL13 RPL14 RPL15 RPL17 RPL18 RPL18A RPL19 RPL22 RPL23 RPL24 RPL26 RPL3 RPL30 RPL34 RPL4 RPL5 RPL6 RPL7 RPL7A RPL8 RPN1 RPN2 RPS11 RPS14 RPS16 RPS2 RPS27 RPS27A RPS3 RPS3A RPS4X RPS4Y2 RPS6 RPS9 RRBP1 RRP1 RRP12 RRP15 RRP1B RRP8 RRS1 RSF1 RSL1D1 RUVBL1 S100A14 S100A7 S100A9 SAFB SAFB2 SART1 SBSN SCAF1 SCAF11 SCARB1 SCARB2 SCRIB SEC62 SEC63 SERBP1 SERPINB12 SERPINB4 SERPINH1 SET SETD2 SETSIP SF1 SF3A1 SF3B1 SF3B2 SF3B3 SF3B4 SFN SFPQ SFSWAP SHMT2 SLC12A2 SLC1A3 SLC1A5 SLC25A11 SLC25A3 SLC25A4 SLC25A6 SLC2A1 SLC39A10 SLC39A14 SLC3A2 SLC4A2 SLC4A7 SLC6A15 SLC7A1 SLC7A5 SLIRP SLIT2 SLTM SMARCA4 SMARCA5 SMC1A SMC3 SMPD4 SND1 SNRNP200 SNRNP27 SNRNP70 SNRPG SON SPEN SPTAN1 SPTBN1 SRCAP SREK1 SRPRB SRRM1 SRRM2 SRRT SRSF1 SRSF10 SRSF11 SRSF2 SRSF3 SRSF4 SRSF5 SRSF6 SRSF7 SRSF8 SRSF9 SSB SSBP1 SSRP1 STRBP STT3A STT3B SUB1 SUGP2 SUMO1 SUN1 SUPT16H SUPT5H SUPT6H SYNCRIP SYNE2 TAF15 TARDBP TASOR TBL3 TCERG1 TCOF1 TECR TF TFRC TGM1 TGM3 THOC2 THRAP3 TIA1 TIAL1 TJP1 TMEM106B TMPO TMX1 TOP1 TOP2A TOP2B TP53 TPR TRA2A TRA2B TRAP1 TRIM28 TRMT10C TRRAP TUBA1A TUBB TUBB2A TXN TXNDC5 U2AF1 U2AF2 U2SURP UBA1 UBTF UHRF1 UPF3B UQCRC1 UQCRC2 URB1 URB2 UTP14A UTP14C UTP20 UTP3 UTRN VCP VDAC1 VDAC2 VDAC3 VIM WDR3 WDR33 WDR36 WDR43 WDR75 XPC XPO1 XRCC5 XRCC6 XRN2 YBX1 YBX3 YLPM1 YTHDC1 YWHAE YWHAZ ZC3H11A ZC3H13 ZC3H18 ZC3HAV1 ZFR ZMYM4 ZNF106 ZNF326 ZNF638

Column: media-2.xlsx-JC19_insol_UP_GO_Cellular_Comp-Genes
Genes (16): ALDOC CBL CDCA2 COA4 DVL2 EP300 EPS15 LZTS2 MED19 PAGR1 PALM RAB12 STX17 SVIP TADA3 TLE1
